Paper: PMC10643894
Gene lists read by software from the paper's tables and supplementary files (Rummagene). Names were converted to human gene symbols, whatever the organism studied; row order is not kept.

Column: jin-0015-0283-s01.xlsx-Figure_1C-Unnamed_1
Caption: genes within the leading edge of each GSEA are indicated in online supplementary Table **1**  Supplementary data  Click here for additional data file
Genes (197): ABCA1 ACKR3 AREG ATF3 ATP2B1 B4GALT1 B4GALT5 BCL2A1 BCL3 BCL6 BHLHE40 BIRC2 BIRC3 BMP2 BTG1 BTG2 BTG3 CCL2 CCL20 CCL4 CCL5 CCND1 CCNL1 CCRL2 CD44 CD69 CD80 CD83 CDKN1A CEBPB CEBPD CFLAR CLCF1 CSF1 CSF2 CXCL1 CXCL10 CXCL11 CXCL2 CXCL3 CXCL6 DENND5A DNAJB4 DRAM1 DUSP1 DUSP2 DUSP4 DUSP5 EDN1 EFNA1 EGR1 EGR2 EGR3 EHD1 EIF1 ETS2 F2RL1 F3 FJX1 FOS FOSB FOSL1 FOSL2 FUT4 G0S2 GADD45A GADD45B GCH1 GEM GFPT2 GPR183 HBEGF HES1 ICAM1 ICOSLG ID2 IER2 IER3 IER5 IFIH1 IFIT2 IFNGR2 IL15RA IL18 IL1A IL1B IL23A IL6 IL6ST IL7R INHBA IRF1 IRS2 JAG1 JUN JUNB KDM6B KLF10 KLF2 KLF4 KLF6 KLF9 KYNU LAMB3 LDLR LIF LITAF MAFF MAP2K3 MAP3K8 MARCKS MCL1 MSC MXD1 MYC NAMPT NFAT5 NFE2L2 NFIL3 NFKB1 NFKB2 NFKBIA NFKBIE NINJ1 NR4A1 NR4A2 NR4A3 OLR1 PANX1 PDE4B PDLIM5 PER1 PFKFB3 PHLDA1 PHLDA2 PLAU PLAUR PLEK PLK2 PLPP3 PMEPA1 PNRC1 PPP1R15A PTGER4 PTGS2 PTPRE PTX3 RCAN1 REL RELA RELB RHOB RIGI RIPK2 RNF19B SAT1 SDC4 SERPINB2 SERPINB8 SERPINE1 SGK1 SLC16A6 SLC2A3 SLC2A6 SMAD3 SNN SOCS3 SOD2 SPHK1 SPSB1 SQSTM1 STAT5A TANK TAP1 TGIF1 TIPARP TLR2 TNC TNF TNFAIP2 TNFAIP3 TNFAIP6 TNFAIP8 TNFRSF9 TNFSF9 TNIP1 TNIP2 TRAF1 TRIB1 TRIP10 TSC22D1 TUBB2A VEGFA YRDC ZBTB10 ZC3H12A ZFP36

Column: jin-0015-0283-s01.xlsx-Figure_1C-Unnamed_8
Caption: genes within the leading edge of each GSEA are indicated in online supplementary Table **1**  Supplementary data  Click here for additional data file
Genes (188): ABCA1 ABI1 ACVR1B ACVR2A ADGRE1 ADM ADORA2B ADRM1 AHR AQP9 ATP2A2 ATP2B1 ATP2C1 AXL BEST1 BST2 BTG2 C3AR1 C5AR1 CALCRL CCL17 CCL2 CCL20 CCL22 CCL24 CCL5 CCL7 CCR7 CCRL2 CD14 CD40 CD48 CD55 CD69 CD70 CD82 CDKN1A CHST2 CLEC5A CMKLR1 CSF1 CSF3 CSF3R CX3CL1 CXCL10 CXCL11 CXCL6 CXCL8 CXCL9 CXCR6 CYBB DCBLD2 EBI3 EDN1 EIF2AK2 EMP3 EREG F3 FFAR2 FPR1 FZD5 GABBR1 GCH1 GNA15 GNAI3 GP1BA GPC3 GPR132 GPR183 HBEGF HIF1A HPN HRH1 ICAM1 ICAM4 ICOSLG IFITM1 IFNAR1 IFNGR2 IL10 IL10RA IL15 IL15RA IL18 IL18R1 IL18RAP IL1A IL1B IL1R1 IL2RB IL4R IL6 IL7R INHBA IRAK2 IRF1 IRF7 ITGA5 ITGB3 ITGB8 KCNA3 KCNJ2 KIF1B KLF6 LAMP3 LCK LCP2 LDLR LIF LPAR1 LTA LY6E LYN MARCO MEFV MEP1A MET MMP14 MSR1 MXD1 MYC NAMPT NFKB1 NFKBIA NLRP3 NMI NMUR1 NOD2 OLR1 OPRK1 OSM OSMR P2RX4 P2RX7 P2RY2 PDE4B PDPN PIK3R5 PLAUR PROK2 PSEN1 PTAFR PTGER2 PTGER4 PTGIR PTPRE PVR RAF1 RASGRP1 RELA RGS1 RGS16 RHOG RIPK2 RNF144B ROS1 RTP4 SCARF1 SCN1B SELENOS SELL SEMA4D SERPINE1 SGMS2 SLAMF1 SLC11A2 SLC1A2 SLC28A2 SLC31A1 SLC31A2 SLC4A4 SLC7A1 SLC7A2 SPHK1 SRI STAB1 TAPBP TIMP1 TLR1 TLR2 TLR3 TNFAIP6 TNFRSF1B TNFRSF9 TNFSF10 TNFSF15 TNFSF9 TPBG

Column: jin-0015-0283-s01.xlsx-Figure_1C-Unnamed_15
Caption: genes within the leading edge of each GSEA are indicated in online supplementary Table **1**  Supplementary data  Click here for additional data file
Genes (192): ABAT ABCC5 ABHD4 ACVR1B ADA AEN AK1 ALOX15B ANKRA2 APAF1 APP ATF3 BAIAP2 BAK1 BAX BLCAP BMP2 BTG1 BTG2 CASP1 CCND2 CCND3 CCNG1 CCNK CCP110 CD81 CD82 CDH13 CDK5R1 CDKN1A CDKN2A CDKN2AIP CDKN2B CEBPA CGRRF1 CLCA2 COQ8A CSRNP2 CTSD CTSF CYFIP2 DCXR DDB2 DDIT3 DDIT4 DEF6 DGKA DNTTIP2 DRAM1 EI24 ELP1 EPHA2 EPHX1 EPS8L2 ERCC5 F2R FAM162A FAS FBXW7 FDXR FGF13 FOS FOXO3 FUCA1 GADD45A GLS2 GM2A HBEGF HDAC3 HEXIM1 HINT1 HMOX1 HRAS HSPA4L IER3 IER5 IFI30 IL1A INHBB IP6K2 IRAK1 ISCU ITGB4 JAG2 JUN KIF13B KLF4 KRT17 LDHB LIF MAPKAPK3 MDM2 MKNK2 MXD1 MXD4 NDRG1 NHLH2 NINJ1 NOL8 NOTCH1 NUDT15 NUPR1 OSGIN1 PCNA PDGFA PERP PHLDA3 PIDD1 PITPNC1 PLK2 PLK3 PLXNB2 PMM1 POLH POM121 PPM1D PPP1R15A PRKAB1 PRMT2 PROCR PTPN14 PTPRE RAB40C RACK1 RAD51C RAD9A RALGDS RAP2B RB1 RCHY1 RETSAT RGS16 RHBDF2 RNF19B RPL18 RPL36 RPS12 RPS27L RRAD RRP8 RXRA S100A10 S100A4 SAT1 SDC1 SEC61A1 SERTAD3 SESN1 SFN SLC19A2 SLC35D1 SLC3A2 SLC7A11 SOCS1 SP1 SPHK1 ST14 STEAP3 STOM TAP1 TAX1BP3 TCHH TCN2 TGFA TGFB1 TM4SF1 TM7SF3 TNFSF9 TNNI1 TOB1 TP53 TP63 TPD52L1 TPRKB TRAF4 TRAFD1 TRIAP1 TRIB3 TSC22D1 TSPYL2 TXNIP UPP1 VAMP8 VDR VWA5A WRAP73 WWP1 XPC ZBTB16 ZFP36L1 ZMAT3 ZNF365

Column: jin-0015-0283-s01.xlsx-Figure_1C-Unnamed_22
Caption: genes within the leading edge of each GSEA are indicated in online supplementary Table **1**  Supplementary data  Click here for additional data file
Genes (197): ADAR APOL6 ARID5B ARL4A AUTS2 B2M BANK1 BATF2 BPGM BST2 BTG1 C1R C1S CASP1 CASP3 CASP4 CASP7 CASP8 CCL2 CCL5 CCL7 CD274 CD38 CD40 CD69 CD74 CD86 CDKN1A CFB CFH CIITA CMKLR1 CMPK2 CMTR1 CSF2RB CXCL10 CXCL11 CXCL9 DDX60 DHX58 EIF2AK2 EIF4E3 EPSTI1 FAS FCGR1A FGL2 FPR1 GBP4 GBP6 GCH1 GPR18 GZMA HELZ2 HERC6 HIF1A HLA-A HLA-B HLA-DMA HLA-DQA1 HLA-DRB1 HLA-G ICAM1 IDO1 IFI27 IFI30 IFI35 IFI44 IFI44L IFIH1 IFIT1 IFIT2 IFIT3 IFITM2 IFITM3 IFNAR2 IL10RA IL15 IL15RA IL18BP IL2RB IL4R IL6 IL7 IRF1 IRF2 IRF4 IRF5 IRF7 IRF8 IRF9 ISG15 ISG20 ISOC1 ITGB7 JAK2 KLRK1 LAP3 LATS2 LCP2 LGALS3BP LY6E LYSMD2 MT2A MTHFD2 MVP MX1 MX2 MYD88 NAMPT NCOA3 NFKB1 NFKBIA NLRC5 NMI NOD1 NUP93 OAS2 OAS3 OASL OGFR P2RY14 PARP12 PARP14 PDE4B PELI1 PFKP PIM1 PLA2G4A PLSCR1 PML PNP PNPT1 PSMA2 PSMA3 PSMB10 PSMB2 PSMB8 PSMB9 PSME1 PSME2 PTGS2 PTPN1 PTPN2 PTPN6 RAPGEF6 RBCK1 RIGI RIPK1 RIPK2 RNF213 RNF31 RSAD2 RTP4 SAMD9L SAMHD1 SECTM1 SERPING1 SLAMF7 SLC25A28 SOCS1 SOCS3 SOD2 SP110 SPPL2A SRI SSPN ST3GAL5 ST8SIA4 STAT1 STAT2 STAT3 STAT4 TAP1 TAPBP TDRD7 TMT1B TNFAIP2 TNFAIP3 TNFAIP6 TNFSF10 TOR1B TRAFD1 TRIM14 TRIM21 TRIM25 TRIM26 TXNIP UBE2L6 UPP1 USP18 VAMP5 VAMP8 VCAM1 XAF1 XCL1 ZBP1 ZNFX1

Column: jin-0015-0283-s01.xlsx-Figure_1C-Unnamed_29
Caption: genes within the leading edge of each GSEA are indicated in online supplementary Table **1**  Supplementary data  Click here for additional data file
Genes (96): ADAR B2M BATF2 BST2 C1S CASP1 CASP8 CCRL2 CD47 CD74 CMPK2 CMTR1 CNP CSF1 CXCL10 CXCL11 DDX60 DHX58 EIF2AK2 ELF1 EPSTI1 GBP2 GBP4 GMPR HELZ2 HERC6 HLA-C IFI27 IFI30 IFI35 IFI44 IFI44L IFIH1 IFIT2 IFIT3 IFITM1 IFITM2 IFITM3 IL15 IL4R IL7 IRF1 IRF2 IRF7 IRF9 ISG15 ISG20 LAMP3 LAP3 LGALS3BP LPAR6 LY6E MOV10 MVB12A MX1 NCOA7 NMI NUB1 OAS1 OASL OGFR PARP12 PARP14 PARP9 PLSCR1 PNPT1 PROCR PSMA3 PSMB8 PSMB9 PSME1 PSME2 RIPK2 RNF31 RSAD2 RTP4 SAMD9 SAMD9L SELL SLC25A28 SP110 STAT2 TAP1 TDRD7 TENT5A TMEM140 TRAFD1 TRIM14 TRIM21 TRIM25 TRIM26 TRIM5 TXNIP UBA7 UBE2L6 USP18

Column: jin-0015-0283-s01.xlsx-Figure_1C-Unnamed_36
Caption: genes within the leading edge of each GSEA are indicated in online supplementary Table **1**  Supplementary data  Click here for additional data file
Genes (193): ABL1 AMD1 ARID4A ATF5 ATRX AURKA AURKB BARD1 BCL3 BIRC5 BRCA2 BUB1 BUB3 CASP8AP2 CBX1 CCNA2 CCNB2 CCND1 CCNF CCNT1 CDC20 CDC25A CDC25B CDC27 CDC45 CDC6 CDC7 CDK1 CDK4 CDKN1B CDKN2C CDKN3 CENPA CENPE CENPF CHAF1A CHEK1 CHMP1A CKS1B CKS2 CTCF CUL1 CUL3 CUL4A CUL5 DBF4 DDX39A DKC1 DMD DR1 DTYMK E2F1 E2F2 E2F3 E2F4 EFNA5 EGF ESPL1 EWSR1 EXO1 EZH2 FANCC FBXO5 FOXN3 G3BP1 GINS2 GSPT1 HIF1A HIRA HMGA1 HMGB3 HMGN2 HMMR HNRNPD HNRNPU HSPA8 HUS1 ILF3 INCENP JPT1 KATNA1 KIF11 KIF15 KIF20B KIF22 KIF23 KIF2C KIF4A KIF5B KMT5A KNL1 KPNA2 KPNB1 LBR LIG3 LMNB1 MAD2L1 MAP3K20 MAPK14 MARCKS MCM2 MCM3 MCM5 MCM6 MEIS1 MKI67 MNAT1 MT2A MTF2 MYBL2 MYC NASP NDC80 NEK2 NOLC1 NOTCH2 NSD2 NUCLEOLIN NUMA1 NUP50 NUP98 NUSAP1 ODC1 ODF2 ORC5 ORC6 PAFAH1B1 PBK PDS5B PLK1 PLK4 PML POLA2 POLE POLQ PRC1 PRIM2 PRMT5 PRP4K PTTG1 PURA RACGAP1 RAD21 RAD23B RAD54L RASAL2 RBL1 RBM14 RPA2 RPS6KA5 SAP30 SFPQ SLC12A2 SLC38A1 SLC7A1 SLC7A5 SMAD3 SMARCC1 SMC1A SMC2 SMC4 SNRPD1 SQLE SRSF1 SRSF10 SRSF2 SS18 STAG1 STIL STMN1 SUV39H1 SYNCRIP TACC3 TENT4A TFDP1 TGFB1 TLE3 TMPO TNPO2 TOP1 TOP2A TPX2 TRA2B TRAIP TROAP TTK UBE2C UBE2S UCK2 UPF1 WRN XPO1 YTHDC1

Column: jin-0015-0283-s01.xlsx-Figure_1G-Unnamed_1
Caption: genes within the leading edge of each GSEA are indicated in online supplementary Table **1**  Supplementary data  Click here for additional data file
Genes (201): ABLIM2 ABLIM3 ADA ADAMDEC1 ADGRE1 ADGRL3 ADORA3 AIG1 AKAP6 ALK ANTXR1 APBB3 ARL4C ARL5C ARMC9 ASIC1 ATOH8 BAALC BLNK BNC2 C2 CACNA2D3 CCDC136 CCDC152 CCL2 CCL8 CCSER1 CD163 CD163L1 CD209 CD28 CD320 CD38 CD93 CFD CHIC1 CIROZ CMBL CMKLR1 CNRIP1 COBLL1 COL23A1 COLGALT2 CRYBB1 CTTNBP2 CXCL10 CXCL12 CXCL9 CYP2U1 DEPTOR DMD DRC10 DUSP4 EBI3 EDA EDNRB EPHB3 ETS2 EYA2 F13A1 F2RL3 FAM174B FAM177B FCGBP FOLR2 FUCA1 FZD9 GAL3ST4 GALNT14 GAPT GATM GFRA2 GIMAP5 GIMAP7 GNG2 GPBAR1 GPR183 GRIP1 GSDMA GTF2IRD2B HECTD2 HGF HMCN1 HPSE HRH1 HS3ST1 HS3ST2 HTR2B HTR7 IFI44L IGF1 IGFBP4 IL10 IL12RB1 INKA1 INPP4B ITGA9 ITSN1 JADE3 KCNJ5 KCNMB4 KITLG KLHL13 LACC1 LCA5 LGI2 LGMN LILRB5 LPAR5 LRRC4 LTC4S LYVE1 MAFB MAPK12 MARCKS MCC MERTK METTL27 MPEG1 MPPED2 MRO MS4A4E MS4A6A MTSS1 MYO7A NBL1 NEK10 NFATC2 NINJ1 NR3C2 OLFML2B OLFML3 OTOA P2RY6 PCDH12 PCDHGB7 PDE7B PDGFB PGGHG PID1 PLXDC1 PMP22 PRLR PRR5L PRSS36 PTGIR PTPN21 PTPRN2 PYHIN1 QPRT RAB3IL1 RGL1 RNASE1 RND3 RNF150 S1PR1 SCN1B SECTM1 SELENOP SELL SEMA6B SERPINB2 SERPINF1 SFRP4 SGPP2 SIDT1 SIGLEC1 SLC18B1 SLC22A23 SLC40A1 SLC46A1 SLC9A9 SPTLC3 SRGAP3 STAB1 STARD13 SV2B SYT1 SYT6 TBX1 TFAP2C THBD TIMD4 TLR3 TLR5 TLR7 TMEM119 TMEM220 TMEM26 TMEM37 TMEM86A TNFRSF11A TNFRSF8 TNFSF18 TTN TTYH2 VNN1 WDR17 WLS ZNF33B ZNF704

Column: jin-0015-0283-s01.xlsx-Figure_1G-Unnamed_8
Caption: genes within the leading edge of each GSEA are indicated in online supplementary Table **1**  Supplementary data  Click here for additional data file
Genes (399): ABCA6 ABTB2 ACE ACOT1 ACOT4 ACTA2 ADAM12 ADAM19 ADAMTSL4 ADGRE3 ADORA1 ADRA2B AFAP1L1 AFDN AIM2 AK4 AKAP5 AKR1C3 ALDH18A1 ALDH1A2 ALOX5 ALOX5AP ALPK3 AMZ1 ANGPT4 ANGPTL6 ANKRD22 ANKRD29 ANKS6 APLN APOC1 APOE APOL4 AQP3 AQP9 AR ARAP3 ARFGEF3 ARHGEF17 ARHGEF28 ARL4A ARMH1 ASAP2 ASB2 ATG9B ATL1 ATP1B2 ATP2B2 ATP9A BCAR1 BCL2A1 BEAN1 BHLHE41 BPI C11orf21 C1RL C1orf226 C7orf57 CA12 CA2 CALHM1 CAMP CAMSAP3 CAPN11 CARMIL1 CARMIL3 CCDC85C CCL17 CCL22 CCNA1 CCND2 CCND3 CCR2 CD101 CD1A CD1B CD1C CD1E CD274 CD52 CD69 CDH23 CDKN2A CDS1 CECR2 CEP70 CES1 CH25H CHDH CHI3L1 CHIT1 CISH CLDN1 CLEC12B CLEC1A CLEC4D CLEC6A CLSTN3 CLU CNIH3 COBL COL22A1 COL27A1 COL6A2 COL8A2 COXFA4L3 CPE CRABP2 CSF1 CTNNAL1 CTSW CTTN CXADR CXCL5 CYP27B1 CYTIP DBN1 DCDC2 DCLK2 DCSTAMP DIXDC1 DKK2 DLC1 DNAJC5B DNAJC6 DOCK3 DSP DTX4 DUSP2 DUSP5 EGLN3 EGR2 EML4 ENO2 ENTHD1 ENTREP1 EPB41L4A EPS8L2 EREG ETNK2 FA2H FAIM FAIM2 FAM124A FAM135B FANCE FBP1 FBXO15 FCRLB FGD5 FGFRL1 FHAD1 FHL1 FLRT2 FLT1 FLVCR2 FN1 FYN GALNT12 GCHFR GIPC3 GJB2 GJB6 GLB1L2 GLDN GPAT2 GPAT3 GPC4 GPD1 GPR153 GPX3 GRHL1 HACD1 HCAR2 HCAR3 HES2 HILPDA HOMER1 HPGD HSD11B1 HSPB7 HSPG2 ICAM3 ICAM5 IFNLR1 IGFBP2 IL17RB IL1RN IL21R IL2RG IL7R INHBA ISYNA1 ITGA3 ITGB3 KANK3 KAZALD1 KAZN KCNH3 KCNJ1 KCNJ15 KLF4 KLF8 KLK1 KREMEN1 KRT79 LAMP3 LANCL3 LAYN LGALS2 LGALSL LIMS2 LIPN LPL LY6E MACC1 MAMLD1 MAP1A MATK MCEMP1 MGAT3 MID2 MMP12 MMP7 MMP8 MOB3B MPZL2 MREG MRGPRF MSC MT1E MT1G MT1H MT2A MTCL1 MTHFS MTMR11 MYADM MYL9 MYO6 MYO7B MYOZ1 MYRF NANOS1 NCAPH NDRG2 NFE2 NIPAL1 NLRP2 NOS1AP NOTCH3 NPR1 NRCAM NRGN NRN1 NTSR1 NUP210 OCSTAMP OLFM2 OLR1 OR8G5 OSBP2 OVCH1 OVOL1 PADI2 PALLD PAQR5 PARM1 PCARE PCGF2 PCOLCE2 PDLIM4 PDLIM7 PFKP PHLDA3 PIM1 PITPNM2 PITX1 PKD1L1 PKIA PLD4 PLEK2 PLIN4 PNPLA3 PODXL PPARD PPBP PPFIA4 PPP1R13B PPP2R2B PROC PRSS21 PSAT1 PTGDS QPCT RAB11FIP4 RAB17 RAB36 RAI14 RAP1GAP RAPGEF3 RASGEF1A RASGRP1 REEP1 RET RETREG1 RHBDL3 RSPO3 RTKN RTN4RL2 S100A16 S100A8 S1PR4 SACK1G SARDH SDC1 SEC14L2 SEL1L3 SEMA3G SERPINA1 SERPINE1 SH2D4A SHROOM4 SLAMF1 SLAMF9 SLC1A2 SLC1A7 SLC27A3 SLC28A3 SLC2A1 SLC2A3 SLC30A3 SLC38A1 SLC44A2 SLC45A3 SLCO4C1 SLIT3 SMCO4 SNAI3 SOBP SOCS2 SOCS3 SORBS1 SORT1 SPINT1 SPN SPOCD1 SPON2 SPSB1 SPTBN2 ST14 STAC STAP1 STEAP4 SVIL SYNC SYNJ2 SYTL1 TACSTD2 TBXA2R TCEA3 TCF7L2 TDRD9 TEAD3 TGM2 TIE1 TLE1 TM4SF1 TMEM130 TMEM151A TMEM217 TMEM45B TMEM52B TMTC1 TNC TNFSF14 TNS2 TPD52 TPD52L1 TRABD2A TRAF3IP2 TREM1 TREML2 TRIB2 TRIM54 TSKU TTC39B TUBB4A UCHL1 UPP1 USP2 VCAN VIT WWTR1 XPNPEP2 ZBTB7C ZBTB8A ZNF366 ZNF711

Column: jin-0015-0283-s01.xlsx-Figure_1G-Unnamed_15
Caption: genes within the leading edge of each GSEA are indicated in online supplementary Table **1**  Supplementary data  Click here for additional data file
Genes (91): ACE ADAP2 ADCY1 ADGRE1 ALK AP2A2 APPL2 ATP13A2 B3GNT7 CACNA2D3 CCL13 CCL2 CCL4 CCL7 CCL8 CD163 CD163L1 CD200R1 CD28 CD38 CRHBP CRYBB1 CXCL1 CXCL10 CXCL11 CXCL12 CXCL2 CXCL3 CXCL9 DHRS9 DISP1 F13A1 FBLIM1 GAL3ST4 GCNT1 GDPD1 GFRA2 GPBAR1 GSDMA HECTD2 HS3ST1 HTR7 IL10 IL2RA IL7R ITGA9 ITSN1 KCNMB4 KLHL13 LACC1 LAG3 LDLR LGI2 LGMN LRRC4 MAFB MARCKS MERTK MMD MMP25 MRO MTSS1 MXD1 MYO7A NBL1 OLFML2B PITHD1 PTCH2 RBP1 RCN3 RHOBTB1 RHPN1 S1PR1 SCAMP5 SDC3 SGPL1 SGPP2 SLC22A23 SLC40A1 SLC7A8 SPTLC3 STAT4 THBS1 TMEM106A TMEM119 TMEM37 TMIGD3 TRIM47 TRIM58 WNT5A ZNF704

Column: jin-0015-0283-s01.xlsx-Figure_1G-Unnamed_22; jin-0015-0283-s01.xlsx-Figure_6H_upper_panel-Unnamed_1; jin-0015-0283-s01.xlsx-Figure_6H_lower_panel-Unnamed_1
Caption: genes within the leading edge of each GSEA are indicated in online supplementary Table **1**  Supplementary data  Click here for additional data file
Genes (107): ADAMTS10 ADCY1 ADGRD1 ADORA2B AIG1 ALK AZU1 BNC2 CACNA2D3 CARD11 CCDC152 CD101 CD163L1 CD93 CDR2L CEACAM21 CEP131 CHST13 CIROZ CMBL COBLL1 COL23A1 CORO1A CTSF DHRS9 DNM3 DOC2A DPEP2 F13A1 F2RL3 FFAR4 GAL3ST4 GAPT GATM GCSAM GDPD1 GFRA2 GNG2 GNG7 GPR34 GSDMA HLA-DOA IPCEF1 IQCK ITGA9 ITM2C JAML KLHL13 LDLRAD4 LGI2 LPAR5 LTC4S MAF MAML3 MAP4K1 MMD MRC1 MRO MS4A4E MTSS1 NFATC2 NLRP1 NOMO2 OTOA PALD1 PAQR7 PCED1B PEAK3 PIK3C2B PLA2G15 PROC PRR5L PSRC1 PTGFRN RASAL1 RASGRP4 RCN3 RGS14 RHPN2 RNF125 RRM2B S1PR1 SCAMP5 SELENOM SH3PXD2A SHMT1 SHROOM1 SIDT1 SLC16A7 SLC40A1 SORL1 SPTLC3 SRGAP3 STAB1 STK39 SULF2 SV2B TESC THBD TMC8 TMEM154 TMIGD3 TRIB3 TRIM58 TSPYL2 ZNF10 ZNF704

Column: jin-0015-0283-s01.xlsx-Figure_1G-Unnamed_29
Caption: genes within the leading edge of each GSEA are indicated in online supplementary Table **1**  Supplementary data  Click here for additional data file
Genes (18): CD1C CD1D CES1 CLEC12A CLEC4D CLEC5A DTL GLT1D1 IL1R1 ITGA4 KCNAB1 KLF4 LOC102724594 MPP7 NLRP12 PTPN13 TRPV4 VCAN

Column: jin-0015-0283-s01.xlsx-Figure_1G-Unnamed_36; jin-0015-0283-s01.xlsx-Figure_6H_upper_panel-Unnamed_8
Caption: genes within the leading edge of each GSEA are indicated in online supplementary Table **1**  Supplementary data  Click here for additional data file
Genes (135): ABCB5 ACHE ACOD1 ADGRE1 ADM AFF2 AKR1C1 AMOTL2 AMZ1 ANKRD1 ANKRD22 APOL3 ARHGAP23 BAALC BAMBI BCAR1 BIRC3 BMAL2 C1QTNF1 C1R C1RL C1S C1orf226 CALHM6 CCL15 CCL18 CCL19 CCL2 CCL23 CCL3 CCL3L1 CCL3L3 CCL5 CCL8 CD274 CD44 CD80 CDC42EP1 CDK14 CFB CLEC4D CLEC4E CLEC6A COBL COXFA4L3 CSRNP1 CSRP2 CXCL1 CXCL8 DNAAF1 DRAM1 DUSP5 EBI3 EGR2 ENPP2 ENTHD1 EREG FBXO6 FFAR2 FPR2 FZD7 GBP4 GCH1 GJA3 GPR153 GREM1 HES4 HIC1 HS3ST3B1 IDO1 IL15RA IL1B IL32 IL4I1 INHBA IRAK2 ITGA2 ITPR3 JAK3 KCNE1 KCNJ10 KYNU LAMB1 LAMP3 LGALS2 LHFPL6 LILRB1 LRRC3 LRRC32 MAP1LC3A MCOLN2 MDK METTL1 MN1 MT1E MT1F MT1G MT1H MT1M MT1X MT2A MYC MYH11 MYO1B NEURL3 NR4A3 PLCB4 PLEKHG3 PTCHD4 PTGDS PTGER2 PTGIR RDX RND3 S100A8 SH3PXD2B SLAMF1 SLAMF7 SLC2A6 SNX10 SOCS1 SOD2 SPATC1 SRXN1 SSTR2 SULT1B1 TAF4B TJP1 TNFAIP3 TNFAIP6 TNIP3 TREML4 TRIL WWC1 ZC3H12A

Column: jin-0015-0283-s01.xlsx-Figure_1G-Unnamed_43
Caption: genes within the leading edge of each GSEA are indicated in online supplementary Table **1**  Supplementary data  Click here for additional data file
Genes (93): ACE ADAMTS2 APOE ARHGEF16 AURKC BACE2 BBS5 BSN C2 CABP4 CAPS2 CCL18 CCL8 CD163L1 CDH5 CETP CHRD CROCC2 CXCL12 DACT1 DLL1 DPF3 EDA ENPP2 FABP3 FAM169A FOLR2 FOXRED2 FUCA1 GATA3 HHIPL1 HPGDS IFI27 IGF1 IL2RA ITGAD ITLN1 KCNAB1 KCNJ10 KIAA1217 KIF26A LAG3 LILRB5 LYVE1 MARCO ME1 MMD MMP15 MPPED2 MRO NDFIP2 NDST3 NXF3 PCDHGA10 PDCD1LG2 PHKA1 PIEZO2 PIK3R3 PLEKHG5 PNPLA3 PROS1 QPRT RAB3IL1 RAB42 RBMS3 RGL3 RILPL1 RND3 SCAMP5 SDC3 SELENBP1 SELENOP SHE SIGLEC11 SLC16A9 SLC40A1 SLC7A8 SMARCA1 SOBP SPIC SPSB4 STON2 SUCNR1 TCF7L1 TCHH TDRD10 TIMD4 TMEM132E TMEM26 TMEM37 TSPAN6 VCAM1 ZKSCAN4

Column: jin-0015-0283-s01.xlsx-Figure_1G-Unnamed_50; jin-0015-0283-s01.xlsx-Figure_6H_upper_panel-Unnamed_22
Caption: genes within the leading edge of each GSEA are indicated in online supplementary Table **1**  Supplementary data  Click here for additional data file
Genes (95): ACP3 ADAM19 ADAM8 ADGRE3 ADGRG3 ADORA2A ALOX5AP ANPEP APOBEC3A AQP9 BPI CATSPER1 CCR2 CCR5 CD1E CD300E CDA CLEC4D CLEC5A CRLF2 CSPG4 CSTA CTLA4 DGAT2 F5 FAM124A FCER1A FCER2 FCN1 FLT3 GLT1D1 GPAT3 GPR27 ICAM3 KBTBD11 KCNJ15 KCNN4 LDLRAD3 LGALS2 LIPN MAK MCEMP1 MGAM MICAL2 MMP17 MPO MPP7 MSC MTMR11 MYH11 NEURL1 NFE2 NIPAL4 NRG1 OLIG1 P2RX1 P2RY2 PADI2 PADI4 PLD4 PLP2 PNPLA1 PRDM8 PROK2 PSTPIP1 PTGES QPCT RAB37 RAB44 RETN S100A12 S100A6 S100A8 S100A9 S1PR3 SERPINB10 SERPINB2 SH2D3C SLC22A15 SLC46A2 SLC7A11 SNAI3 ST18 SULF2 TKTL1 TLR3 TMEM154 TREML2 TSPAN32 UCK2 VCAN VENTX VNN1 ZBP1 ZNF697

Column: jin-0015-0283-s01.xlsx-Figure_2D-Unnamed_1
Caption: genes within the leading edge of each GSEA are indicated in online supplementary Table **1**  Supplementary data  Click here for additional data file
Genes (84): ABHD17C ADAMTS4 ADIRF AK4 AMOTL2 ANKRD22 ARNT2 BATF3 BMP6 BOC C1R C3orf52 CAMK1G CBX2 CCL19 CD274 CHI3L2 CISH CLEC4D CSRP2 CTHRC1 CXCL13 CYP7B1 DACT1 DLL1 DUSP2 EHF FFAR3 FLVCR2 FZD6 GCGR GFPT2 GGT5 GJB2 GREM1 IL18RAP IL1RN IL21R IL3RA IL7R INHBA IRGM KCNK5 KLF4 LIMS2 LMNB1 LRG1 LY6K LYPD5 MAOA MMP10 MMP12 MYB NIPAL4 NNMT NUP35 OLR1 OXTR PDGFA PFKP PIM1 PLSCR4 PRR5 RASGRP2 RBP1 RET RGS16 RHCG RND1 S100A3 SBSN SLAMF1 SLC8A3 SLCO4A1 SMARCA1 SOCS2 SOCS3 SPINK1 SSTR2 STRIP2 TEAD4 TM4SF1 VEGFC ZBTB32

Column: jin-0015-0283-s01.xlsx-Figure_2D-Unnamed_8
Caption: genes within the leading edge of each GSEA are indicated in online supplementary Table **1**  Supplementary data  Click here for additional data file
Genes (63): ADSS1 ALK ARL8A C10orf105 CA2 CCL1 CCL20 CCL4 CCL8 CEP120 CXCL1 CXCL2 CXCL3 CXCL6 CYP3A5 CYP3A7 DISP1 EDN1 EREG F2RL3 FAM78A FRMD4B FZD1 GPRC5B HAGH HHEX HHLA2 HTR2B HTR7 IL12B IL19 IL1A IL23A IL6 IRS2 KCNMB4 KLF2 KLHL24 LACC1 LPAR6 MARCKS MEF2C MS4A4E MS4A7 MTSS1 NHS OLIG1 P2RY8 PDGFB PID1 PTGS2 RESF1 SGMS1 SLC40A1 SLC46A1 SMAD3 SRGAP3 TMEM107 TRIB3 TXNIP WNT5A YPEL2 ZFP36L2

Column: jin-0015-0283-s01.xlsx-Figure_6H_upper_panel-Unnamed_15
Caption: genes within the leading edge of each GSEA are indicated in online supplementary Table **1**  Supplementary data  Click here for additional data file
Genes (95): ACE ADAMTS2 APOE ARHGEF16 AURKC BACE2 BBS5 BSN C2 CABP4 CAPS2 CCL18 CCL8 CD163L1 CD5L CDH5 CETP CHRD CROCC2 CXCL12 DACT1 DLL1 DPF3 EDA ENPP2 FABP3 FAM169A FOLR2 FOXRED2 FUCA1 GATA3 HHIPL1 HPGDS IFI27 IGF1 IL2RA IQSEC3 ITGAD ITLN1 KCNAB1 KCNJ10 KIAA1217 KIF26A LAG3 LILRB5 LYVE1 MARCO ME1 MMD MMP15 MPPED2 MRO NAALAD2 NDFIP2 NDST3 NXF3 PCDHGA10 PDCD1LG2 PHKA1 PIK3R3 PLEKHG5 PNPLA3 PROS1 QPRT RAB3IL1 RAB42 RBMS3 RGL3 RILPL1 RND3 SCAMP5 SDC3 SELENBP1 SELENOP SHE SIGLEC11 SLC16A9 SLC40A1 SLC7A8 SMARCA1 SOBP SPIC SPSB4 STON2 SUCNR1 TCF7L1 TCHH TDRD10 TIMD4 TMEM132E TMEM26 TMEM37 TSPAN6 VCAM1 ZKSCAN4

Column: jin-0015-0283-s01.xlsx-Figure_6H_lower_panel-Unnamed_8
Caption: genes within the leading edge of each GSEA are indicated in online supplementary Table **1**  Supplementary data  Click here for additional data file
Genes (132): ABCB5 ACHE ACOD1 ADGRE1 ADM AKR1C1 AMOTL2 AMZ1 ANKRD1 ANKRD22 APOL3 ARHGAP23 BAALC BAMBI BCAR1 BIRC3 BMAL2 C1QTNF1 C1R C1RL C1S C1orf226 CALHM6 CCL15 CCL18 CCL2 CCL23 CCL3 CCL3L1 CCL3L3 CCL5 CCL8 CD274 CD44 CD80 CDC42EP1 CDK14 CFB CLEC4D CLEC4E CLEC6A COBL COXFA4L3 CSRNP1 CSRP2 CXCL1 CXCL8 DNAAF1 DRAM1 DUSP5 EBI3 EGR2 ENPP2 ENTHD1 EREG FBXO6 FFAR2 FPR2 FZD7 GBP4 GCH1 GJA3 GPR153 GREM1 HES4 HIC1 HS3ST3B1 IDO1 IL15RA IL1B IL32 IL4I1 INHBA IRAK2 ITGA2 ITPR3 JAK3 KCNE1 KCNJ10 KYNU LAMB1 LAMP3 LGALS2 LHFPL6 LILRB1 LRRC3 LRRC32 MAP1LC3A MCOLN2 MDK METTL1 MN1 MT1E MT1F MT1G MT1H MT1M MT1X MT2A MYC MYH11 MYO1B NEURL3 NR4A3 PLCB4 PLEKHG3 PTCHD4 PTGDS PTGER2 PTGIR RDX RND3 S100A8 SH3PXD2B SLAMF1 SLAMF7 SLC2A6 SNX10 SOCS1 SOD2 SPATC1 SRXN1 SSTR2 SULT1B1 TAF4B TJP1 TNFAIP3 TNFAIP6 TNIP3 TRIL WWC1 ZC3H12A

Column: jin-0015-0283-s01.xlsx-Figure_6H_lower_panel-Unnamed_15
Caption: genes within the leading edge of each GSEA are indicated in online supplementary Table **1**  Supplementary data  Click here for additional data file
Genes (91): ACE ADAMTS2 APOE ARHGEF16 AURKC BACE2 BBS5 BSN C2 CABP4 CAPS2 CCL18 CCL8 CD163L1 CDH5 CETP CHRD CROCC2 CXCL12 DACT1 DLL1 DPF3 EDA ENPP2 FABP3 FAM169A FOLR2 FOXRED2 FUCA1 GATA3 HHIPL1 HPGDS IFI27 IGF1 IL2RA ITGAD ITLN1 KCNAB1 KCNJ10 KIAA1217 KIF26A LAG3 LILRB5 LYVE1 MARCO ME1 MMD MMP15 MPPED2 MRO NAALAD2 NDFIP2 NDST3 NXF3 PCDHGA10 PDCD1LG2 PHKA1 PIK3R3 PLEKHG5 PNPLA3 PROS1 QPRT RAB3IL1 RAB42 RGL3 RILPL1 RND3 SCAMP5 SDC3 SELENBP1 SELENOP SHE SIGLEC11 SLC16A9 SLC40A1 SLC7A8 SMARCA1 SOBP SPIC SPSB4 STON2 SUCNR1 TCF7L1 TCHH TDRD10 TIMD4 TMEM26 TMEM37 TSPAN6 VCAM1 ZKSCAN4

Column: jin-0015-0283-s01.xlsx-Figure_6H_lower_panel-Unnamed_22
Caption: genes within the leading edge of each GSEA are indicated in online supplementary Table **1**  Supplementary data  Click here for additional data file
Genes (93): ACP3 ADAM19 ADAM8 ADGRE3 ADORA2A ALOX5AP ANPEP APOBEC3A AQP9 BPI CATSPER1 CCR5 CD1E CD300E CDA CLEC4D CLEC5A CRLF2 CSPG4 CSTA CTLA4 DGAT2 F5 FAM124A FCER1A FCER2 FCN1 FLT3 GLT1D1 GPAT3 GPR27 ICAM3 KBTBD11 KCNJ15 KCNN4 LDLRAD3 LGALS2 LIPN MAK MCEMP1 MGAM MICAL2 MMP17 MPO MPP7 MSC MTMR11 MYH11 NEURL1 NFE2 NIPAL4 NRG1 OLIG1 P2RX1 P2RY2 PADI2 PADI4 PLD4 PLP2 PNPLA1 PRDM8 PROK2 PSTPIP1 PTGES QPCT RAB37 RAB44 RETN S100A12 S100A6 S100A8 S100A9 S1PR3 SERPINB10 SERPINB2 SH2D3C SLC22A15 SLC46A2 SLC7A11 SNAI3 ST18 SULF2 TKTL1 TLR3 TMEM154 TREML2 TSPAN32 UCK2 VCAN VENTX VNN1 ZBP1 ZNF697

Column: jin-0015-0283-s01.xlsx-Supplementary_Figure_2C-Unnamed_1
Caption: genes within the leading edge of each GSEA are indicated in online supplementary Table **1**  Supplementary data  Click here for additional data file
Genes (165): ACOT4 ACTA2 ADAM12 ADAMTSL4 ADRA2B AK4 AKAP5 ALDH18A1 ALDH1A2 ALOX5AP ANGPT4 APOL4 AQP3 AR ARHGEF28 ASAP2 ATP2B2 BCAR1 C7orf57 CALHM1 CAMP CARMIL3 CCL17 CCL18 CCNA1 CD101 CD1A CD1B CD1C CD1E CECR2 CENPW CH25H CHDH CLDN1 CLEC1A CLEC6A CLU COL22A1 COL6A2 COL8A2 CPE CSF1 CSRP2 CXADR CXCL5 CXCR2 DCDC2 DCLK2 DCSTAMP DIXDC1 DKK2 DNASE2B DOCK3 EGLN3 ENO2 ENTHD1 EPS8L2 FA2H FABP5 FAM124A FANCE FBP1 FBXO15 FGD5 FHL1 FLRT2 FLT1 FN1 GALNT12 GCHFR GIPC3 GJB2 GPC4 GPD1 GPR153 GPX3 HES2 HOMER1 HPGD HSD11B1 HSPB7 HSPG2 IFNLR1 IGFBP2 IL1RN IL21R IL7R INHBA ITGB3 ITPRIPL1 KCNJ1 KRT79 LGALSL MAP1A MARCO MGAT3 MMP12 MOB3B MT1E MT1G MYL9 MYO6 NCS1 NDRG2 NEDD8 NOTCH3 NPR1 OLFM2 PAPLN PARM1 PCARE PCBP4 PCGF2 PCOLCE2 PDLIM4 PHLDA3 PITX1 PKIA PODXL PPBP PPFIBP1 PSAT1 PTGDS RAI14 RAP1GAP RHBDF1 RTKN S100A16 SARDH SCG5 SDC2 SEL1L3 SEMA3C SGMS2 SHROOM4 SLAMF9 SLC12A8 SLC27A3 SOBP SORT1 SPINT1 SPN SPON2 SPSB1 SPTBN2 STAC STEAP4 SUSD3 SYNC TACSTD2 TCEA3 TGM2 TIE1 TMEM266 TMEM45B TNC TREML1 TRIM54 TSKU TTC39B TUBB4A UNC5B ZBTB7C ZBTB8A

Column: jin-0015-0283-s01.xlsx-Supplementary_Figure_2C-Unnamed_8
Caption: genes within the leading edge of each GSEA are indicated in online supplementary Table **1**  Supplementary data  Click here for additional data file
Genes (153): ABHD12 ABLIM3 ACTRT3 ADAP2 ADCY6 ADGRG6 ADI1 ALK AP1B1 AP2A2 APPL2 ARMC9 BLVRB BNC2 CALML4 CASKIN2 CCDC152 CCL2 CCL4 CD14 CD163L1 CD28 CD320 CHIC1 CLIC2 CMBL COBLL1 COL23A1 CRHBP CRYBB1 CTTNBP2 CXCL12 DDR1 DISP1 DLL1 DNM3 EBI3 ENTR1 F2RL3 FARP1 FAXDC2 FCGBP FOLR2 FZD1 FZD2 GAMT GFRA2 GIMAP1 GIMAP5 GPR155 GSDMA HGF HRH1 HTR2B HTR7 HTRA1 IGF1 IGFBP4 INKA1 INPP4B ITGA9 ITGAV ITPR2 ITSN1 JADE3 KANK2 KCNMB4 KITLG KLHDC8B KLHL13 LACC1 LGI2 LGMN LPAR5 LPAR6 LTBP2 LTC4S LYVE1 MAPK12 MCC MEF2C MERTK METTL27 MMD MRO MS4A6A MYO7A NAIP NBEA NBL1 NCF4 NFIA NPL NR3C2 OLFML2B OLFML3 OTOA PCDH12 PCDHGA10 PCSK4 PDGFB PGBD1 PKD1L3 PLXDC1 PMP22 PRSS36 RAB39A RBP1 RND3 SAMD4A SASH1 SCN1B SELENOP SERPINF1 SGPL1 SGPP2 SH3RF1 SLC18B1 SLC22A23 SLC38A7 SLC46A1 SLC9A9 SLFN12 SPATA7 SPICE1 SPTLC3 SRPX STAB1 SYT1 TBC1D14 TBX1 TCF4 TFAP2C TGFBI TLR3 TLR5 TLR7 TMEM106A TMEM119 TMEM37 TNFRSF11A TNFSF18 TPCN1 TSPAN4 TXK ULK3 WDR81 WLS WWP1 ZC3H12D ZNF181 ZNF433 ZNF491

Column: jin-0015-0283-s01.xlsx-Supplementary_Figure_2C-Unnamed_15
Caption: genes within the leading edge of each GSEA are indicated in online supplementary Table **1**  Supplementary data  Click here for additional data file
Genes (103): ADA ADAT3 ADGB ADGRE1 APBB3 ARL4C AUTS2 BNC2 C10orf105 CACNA2D3 CARMIL2 CCDC136 CD38 CD93 CEBPE CERS4 CLEC4G CTTNBP2 CXCL9 CYP2U1 DACH1 DRC10 DUSP4 EDNRB EFCAB12 ETV1 EYA2 FAAH FAM174B FAM177B FBLIM1 FBN2 GAD1 GALNT14 GCAT GNAI1 GNG2 GRIP1 GTF2IRD2B HERC3 HMCN1 HPSE HS3ST1 ICOSLG IFITM3 IL10 IL12RB1 IL7 INPP4B ITGA9 KCNH4 L1CAM LCA5 LRRC4 LYPD3 MAP3K9 MARCKS MAST1 MCC MEST MLC1 MTSS1 MYLK MYLK3 NHEJ1 PDE7B PGGHG PID1 PLCD4 PLEKHG6 PLXDC1 PMEL PRDM1 PRLR PRR5L PTGIR PTPN14 PTPRN2 RBM44 RHPN2 RNF150 RNF152 RPGRIP1 S1PR1 SDS SECTM1 SEMA4C SEMA6C STAB1 STARD10 TBATA TMEM119 TMEM220 TNFAIP2 TNFRSF8 TNIP3 TNNC2 TPST1 TRIM50 TTN TTYH2 WDR17 ZNF33B

Column: jin-0015-0283-s01.xlsx-Supplementary_Figure_2C-Unnamed_22
Caption: genes within the leading edge of each GSEA are indicated in online supplementary Table **1**  Supplementary data  Click here for additional data file
Genes (160): ABCB1 ADAM19 ADGRE3 ADORA1 AIM2 AKAP12 ALOX5 ALPK3 AMZ1 ANK1 ANKRD20A1 ANKRD55 APOL4 AQP9 ARAP3 ARFGEF3 ARMH1 ATG9B ATP1B2 ATP2A3 BATF3 BCL2A1 BEAN1 BPI C1RL C1S CA12 CAMK2B CAPN11 CARMIL1 CCND2 CCR2 CD69 CD72 CDKN2A CEP70 CES1 CHRD CLEC12B CLEC4D CLEC6A CLSTN3 COBL COL15A1 COL1A1 COL22A1 COL27A1 COL5A3 CREB5 CUBN CXCR1 DBN1 DNAH3 DPYSL3 DPYSL4 DSP ENAH ENHO ENTREP1 EPB41L4A FAM110B FAM124A FAM135B FAT1 FOLR3 FYN FZD4 GABRR2 GAREM2 GGT5 GIPR GPA33 GRHL1 HILPDA HP ID2 IL18R1 INHBA IRS1 ISYNA1 ITGA1 ITGA5 ITGB4 KCNA2 KCNJ15 KCNK5 KLHDC7B KRT18 KRT80 LAMA3 LGALS2 LYPD5 MACC1 MAP3K7CL MCEMP1 MCF2L MDGA1 MSC MYO7B MYRF NFE2 NOS3 NPAS2 NRGN NRIP3 ODAD4 OLR1 OSBP2 PADI2 PDGFRB PHLDA2 PIM1 PLD4 PLEKHA6 PLEKHN1 PLIN4 POMC PPFIA4 PPP2R2B PROC PTPRH RAB15 RAB17 RAP1GAP RGCC RHBDL3 RHOF RIPOR2 S100P S1PR4 SACK1G SEC14L2 SERPINA1 SERPINE1 SETBP1 SLAMF1 SLC1A2 SLC24A3 SLC25A29 SLC2A1 SLIT3 SULF2 SYNJ2 SYTL1 TCF7L2 TMEM132A TMEM217 TMEM45B TMEM52B TMTC1 TNFRSF12A TNFSF14 TNNT1 TPD52 TRAF3IP2 TRAF4 TRIB2 TRIM7 TSPAN2 VWCE
